Gene lists read by software from the paper's tables and supplementary files (Rummagene). Names were converted to human gene symbols, whatever the organism studied; row order is not kept.

Genes (573): ABCB1, ABCF1, ABL1, ADA, AHR, AICDA, AIRE, ALAS1, APP, ARG1, ARG2, ARHGDIB, ATG10, ATG12, ATG16L1, ATG5, ATG7, ATM, B2M, B3GAT1, BATF, BATF3, BAX, BCAP31, BCL10, BCL2, BCL2L11, BCL3, BCL6, BID, BLNK, BST1, BST2, BTK, BTLA, C1QA, C1QB, C1QBP, C1R, C1S, C2, C3, C4BPA, C5, C6, C7, C8A, C8B, C8G, C9, CAMP, CARD9, CASP1, CASP10, CASP2, CASP3, CASP8, CCL11, CCL13, CCL15, CCL16, CCL18, CCL19, CCL2, CCL20, CCL22, CCL23, CCL24, CCL26, CCL3, CCL4, CCL5, CCL7, CCL8, CCND3, CCR1, CCR10, CCR2, CCR5, CCR6, CCR7, CCR8, CCRL2, CD14, CD160, CD163, CD164, CD19, CD1A, CD1D, CD2, CD209, CD22, CD24, CD244, CD247, CD27, CD274, CD276, CD28, CD34, CD36, CD3D, CD3E, CD4, CD40, CD40LG, CD44, CD46, CD48, CD5, CD53, CD55, CD58, CD59, CD6, CD7, CD70, CD74, CD79A, CD79B, CD80, CD81, CD82, CD83, CD86, CD8A, CD8B, CD9, CD96, CD99, CDH5, CDKN1A, CEACAM1, CEACAM6, CEACAM8, CEBPB, CFB, CFD, CFH, CFI, CFP, CHUK, CIITA, CISH, CLEC4A, CLEC4E, CLEC5A, CLEC6A, CLEC7A, CLU, CMKLR1, CR1, CR2, CRADD, CSF1, CSF1R, CSF2, CSF2RB, CSF3R, CTNNB1, CTSC, CTSG, CTSS, CUL9, CX3CL1, CX3CR1, CXCL1, CXCL10, CXCL11, CXCL12, CXCL13, CXCL2, CXCL8, CXCL9, CXCR1, CXCR2, CXCR3, CXCR4, CXCR6, CYBB, DEFB1, DEFB103A, DEFB103B, DEFB4A, DPP4, DUSP4, EBI3, EDNRB, EEF1G, EGR1, EGR2, ELP1, ENTPD1, EOMES, ETS1, FADD, FAS, FCAR, FCER1A, FCER1G, FCGR2A, FCGR2B, FCGRT, FKBP5, FN1, FOXP3, FYN, G6PD, GAPDH, GATA3, GBP1, GBP5, GFI1, GNLY, GP1BB, GPI, GPR183, GUSB, GZMA, GZMB, GZMK, HAMP, HAVCR2, HFE, HLA-A, HLA-B, HLA-C, HLA-DMA, HLA-DMB, HLA-DOB, HLA-DPA1, HLA-DPB1, HLA-DQA1, HLA-DQB1, HLA-DRA, HLA-DRB1, HLA-DRB3, HPRT1, HRAS, ICAM1, ICAM2, ICAM3, ICAM4, ICAM5, ICOS, ICOSLG, IDO1, IFI16, IFI35, IFIH1, IFIT2, IFITM1, IFNA2, IFNAR1, IFNAR2, IFNB1, IFNG, IFNGR1, IFNL1, IFNL2, IGF2R, IKBKB, IKBKE, IKBKG, IKZF1, IKZF2, IKZF3, IL10, IL10RA, IL11RA, IL12A, IL12B, IL12RB1, IL13, IL13RA1, IL15, IL16, IL17A, IL17B, IL17F, IL18, IL18R1, IL18RAP, IL19, IL1A, IL1B, IL1R1, IL1R2, IL1RAP, IL1RN, IL2, IL20, IL21, IL21R, IL22, IL22RA2, IL23A, IL23R, IL26, IL27, IL2RA, IL2RB, IL2RG, IL3, IL32, IL33R, IL36R, IL4, IL4R, IL5, IL6, IL6R, IL6ST, IL7, IL7R, IL9, ILF3, IRAK1, IRAK2, IRAK3, IRAK4, IRF1, IRF3, IRF4, IRF5, IRF7, IRF8, IRGM, ITGA2B, ITGA4, ITGA5, ITGA6, ITGAE, ITGAL, ITGAM, ITGAX, ITGB1, ITGB2, ITLN1, ITLN2, JAK1, JAK2, JAK3, KCNJ2, KIR3DL1, KIR3DL2, KIR3DL3, KIT, KLRB1, KLRC1, KLRC2, KLRC3, KLRC4, KLRD1, KLRF1, KLRF2, KLRG1, KLRG2, KLRK1, LAG3, LAIR1, LAMP3, LCK, LCP2, LEF1, LGALS3, LIF, LILRA1, LILRA2, LILRA3, LILRA4, LILRA5, LILRA6, LILRB1, LILRB2, LILRB3, LILRB4, LILRB5, LITAF, LTA, LTB4R, LTB4R2, LTBR, LTF, LY96, MAF, MALT1, MAP4K1, MAP4K2, MAP4K4, MAPK1, MAPK11, MAPK14, MAPKAPK2, MARCO, MASP1, MASP2, MBL2, MBP, MCL1, MIF, MME, MR1, MRC1, MS4A1, MSR1, MUC1, MX1, MYD88, NCAM1, NCF4, NCR1, NFATC1, NFATC2, NFATC3, NFIL3, NFKB1, NFKB2, NFKBIA, NFKBIZ, NLRP3, NOD1, NOD2, NOS2, NOTCH1, NOTCH2, NT5E, OAZ1, PAX5, PDCD1, PDCD1LG2, PDCD2, PDGFB, PDGFRB, PECAM1, PIGR, PLA2G2A, PLA2G2E, PLAAT4, PLAU, PLAUR, PML, POLR1B, POLR1G, POLR2A, POU2F2, PPARG, PPBP, PPIA, PRDM1, PRF1, PRKCD, PSMB10, PSMB5, PSMB7, PSMB8, PSMB9, PSMC2, PSMD7, PTAFR, PTGER4, PTGS2, PTK2, PTPN2, PTPN22, PTPN6, PYCARD, RAF1, RAG1, RAG2, RELA, RELB, RORC, RPL19, RTRAF, RUNX1, S100A8, S100A9, S1PR1, SDHA, SELE, SELL, SELPLG, SERPING1, SH2D1A, SIGIRR, SKI, SLAMF1, SLAMF6, SLAMF7, SLC2A1, SMAD3, SMAD5, SOCS1, SOCS3, SPP1, SRC, STAT1, STAT2, STAT3, STAT4, STAT5A, STAT5B, STAT6, STING1, SYK, TAGAP, TAL1, TAP1, TAP2, TAPBP, TBK1, TBP, TBX21, TCF4, TCF7, TFRC, TGFB1, TGFBI, TGFBR1, TGFBR2, THY1, TICAM1, TIGIT, TIRAP, TLR1, TLR2, TLR3, TLR4, TLR5, TLR7, TLR8, TLR9, TNF, TNFAIP3, TNFAIP6, TNFRSF10C, TNFRSF11A, TNFRSF13B, TNFRSF13C, TNFRSF14, TNFRSF17, TNFRSF1B, TNFRSF4, TNFRSF8, TNFRSF9, TNFSF10, TNFSF11, TNFSF12, TNFSF13B, TNFSF15, TNFSF4, TNFSF8, TOLLIP, TP53, TRAF1, TRAF2, TRAF3, TRAF4, TRAF5, TRAF6, TUBB, TYK2, UBE2L3, VCAM1, VTN, XBP1, XCL1, XCR1, ZAP70, ZBTB16, ZEB1
Column: 41467_2025_61791_MOESM4_ESM.xlsx-Supplementary_Figure_1a-Unnamed_1

Genes (6): ATG10, ATG12, ATG16L1, ATG5, ATG7, IRGM
Column: 41467_2025_61791_MOESM4_ESM.xlsx-Supplementary_Figure_1b-Unnamed_2

Paper: PMC12307950
